Paper: PMC5580657
Gene lists read by software from the paper's tables and supplementary files (Rummagene). Names were converted to human gene symbols, whatever the organism studied; row order is not kept.

Column: supp_gad.300624.117_Supplemental_table_S2.xlsx-upregulated_DRIP_E2_2h_GSM13693-Unnamed_4
Caption: Supplemental Material
Genes (271): RAD23A OVCA2 AHSA1 CORO7 CCDC86 UTP3 AIRIM LAMTOR5 IPO13 MRPL24 NACC1 RPS21 TMED9 SPHK2 NSUN2 RNF151 KMT2B RPL22 CLUH RPS12 GNRH2 ZNRD2 MRPL33 PSMG3 AHCTF1 ZNF446 ILF3 CSF3R DMAC1 TENT4A HIRA INO80E MRPL13 HIRIP3 GPR108 BIRC5 CDK8 TGIF2 PTPN23 RPS14 ABCF2 EIF6 VRK1 RHO IPO7 TAF9 HDHD5 SNRPE RRP1B UBE2N UBE2D1 POLE3 ENTR1 REXO4 SF3B2 SUMF1 RUVBL1 TIMM13 CAND1 DHPS FBXO9 RPS27 COX4I1 RPS6KB1 USP5 PPP2R3C DENND1A SERBP1 SSR3 FEM1A FIS1 CBLL1 CARS1 COG3 PRKG1 GRWD1 PRPF19 MRPL43 TMEM127 TIAL1 ERI3 WRNIP1 TRMU MEN1 BOD1 AHCY SLC35E3 NT5C1B TM9SF4 EIF3H NOM1 SRRM2 MRPS2 SETDB1 HSPH1 AAR2 LNP1 CCDC51 SLC27A4 RPS2 CDC123 ZNF565 MRPL36 SNRPD3 RPL26 HEXIM2 SNX19 CAPN15 PHAX MRI1 PDSS1 LEMD2 NUP153 HDGF FARS2 LSM5 NKIRAS1 RRS1 RPL18A NOLC1 TOMM22 AARS1 TRMT1L SP4 ARL10 GRIN2D MTF1 MAX RPS19 DPH1 S100PBP TKFC NCDN GFUS TXLNG NOC4L PSME3 RPS16 PIGU MRPS25 PSMD4 SLF2 TMEM102 MAPKAP1 RBM25 GRK4 PDCD10 CYCS CUEDC2 ADO NDUFV1 PABPC4 PRPF31 DNAJA3 EIF3M GET4 ZNF25 LAMTOR2 TBCK FGF11 TMEM161A TMEM147 ZBTB11 NFX1 BICD2 WDR25 ATP5F1D NEK9 LTO1 UBE2I TUBD1 B3GALNT2 ZNF79 RWDD1 ARPC5L USP31 DPM2 POLRMT FUBP3 PEX26 GLO1 EDEM3 CMPK1 PAIP1 TUBB DUS1L RPS23 CCNT2 FARSA CCDC124 PMM2 CHEK2 OTUD4 VMA22 ROMO1 PPRC1 UBXN1 CCT5 ZDHHC14 PEX10 FOXK2 CC2D2B TEPSIN NME1 DNLZ RPS7 OAZ3 SFSWAP C1orf159 DDB1 EMC8 TMEM33 IFRD2 ZNF276 CAPN10 ARL14EP MTRR ZSWIM8 DUS3L SMIM12 CHCHD4 XPOT SSR2 TMEM11 PA2G4 DDX46 ZFP1 ZC3H11A ZNF586 YTHDF1 CDCA3 ARFGEF2 CANT1 TXNDC9 TMEM250 RAD1 WDR59 ZNF622 TMEM69 RPL8 NDUFAB1 ARMC5 C1orf35 DCAF8 ACBD5 MYBL1 LMNB2 PCBP1 MRPL3 ASB6 SKIC2 PDIA5 RPL6 GLI4 TARS1 EED BUB3 GORASP2 SIRT5 SACK1C AUP1 CELF1 ODR4 ENTREP3 IMP4 NSA2 PHB1 PRMT6 RPL23A MRPL12 UTP23

Column: supp_gad.300624.117_Supplemental_table_S1.xlsx-Chenlin_new_supp_table1_unique-Unnamed_4
Caption: Supplemental Material
Genes (302): RBM41 GNL1 C15orf40 CD81 RPS3 GRIN2D DLG2 RAB13 MPI TOMM22 VMA22 ABCB9 MAN2C1 CD2BP2 MXI1 CCDC59 DHX58 TRIM3 AIFM3 MAZ RNF215 PDLIM2 RAB29 FRS3 UFC1 MAGOH RPL22 AIRIM ACLY AKIRIN2 SF3B6 EIF2B4 CBLL1 LTA4H DPM2 RNF40 CHEK2 CACYBP BCAT2 ZFHX2 MED15 KCNE2 HDAC8 TRIM41 EMC4 TTC33 PRR22 ERBB3 MDC1 RHO SMARCAL1 CIZ1 SLC39A1 HDGF TMEM219 ZFP37 SACK1E SFXN5 PDE4DIP PIERCE1 NEDD8 RDH11 CCDC120 SNRPE ACBD5 DMAP1 RASSF1 EXOSC4 SYMPK SLC25A44 SERBP1 ARRDC1 SNAPC4 PLCB3 CLPB NIT1 RPS19 ARL14EP CAPRIN1 MUTYH CC2D2B METAP2 UBQLN4 PPP1R13L SLC4A2 RAI1 BCAS2 UBC TPRKB CACNG8 NUDT13 MAN2B1 STK40 ZNF565 MRPL36 HNRNPUL1 ISY1 JOSD2 BUB1B PPP4R3B PRPF31 SPEF1 ZNF875 CENPT XPOT SKIC2 FBF1 RRP8 TAOK2 SAMD4B COX7C RTF2 BAX RPL3L SS18L1 TSR1 PRMT6 CAVIN1 PID1 MORF4L1 POMT2 CKS2 ATG10 MYL6B YARS1 TARS1 KDM6B SEC61A1 SOX6 TMEM161A ISG20L2 COPA RPS21 DLG4 TRMT1 MRPL21 SUMF1 TFPT NCS1 KIF22 TMEM33 SUPT5H POLE3 RUVBL1 TRIM39 ZNF529 LZTR1 RPL36 NRAS XPO7 METTL3 SEC14L1 SAMD13 CLDN15 AHCTF1 HIRA MANEAL PPRC1 CLDND1 LSM5 HYLS1 TMPRSS9 TLE4 CSNK1G1 SIRT5 TMEM266 DVL2 ZNF24 PSMC4 PITHD1 VPS4B AKAP8 SNX16 DDX42 NR1H3 SF3A3 SMG5 MAN1A1 PTPRA MYO1D MRI1 CDC25C DOK3 LAMA5 SH2B1 IRF2BP1 SCRIB COMMD4 LMBRD2 HFM1 TRAPPC3 CRTC2 SNAP47 MBD1 UCHL5 RRAS SNRNP200 PA2G4 RAG1 RAB30 FTSJ3 RPL27A EYA2 CYCS FBXO38 CYREN GSK3A CLPTM1L HARS2 RPL18A ACBD4 PIGO RPS12 ZNF668 STOML1 TAF6 DHX8 DOCK3 DPH6 SURF6 KNSTRN CALR ARFGAP2 ATP5PF RIN1 RPL6 EDEM3 ZNF181 AHCYL1 CCNL1 MRPL46 STX4 ARF1 HMX2 FAM117A METTL23 VPS28 UNC45B TIPE2 TMEM102 LRRC41 MRPL33 RAD1 EHMT2 MRPL43 NUP153 EED RAB34 METTL25B ANKRD30BL ASB6 ENTREP3 TLN1 EXOSC2 DPH1 SERTAD3 GCK HPDL FBXW11 RC3H2 OSCAR HEXIM2 RNF123 OTUD7B KPTN HUS1 IPO13 DIAPH1 PSMD10 PCIF1 RPS7 PRKAG1 PDE3A CLK3 ADCK2 PSMB4 TIAL1 TOB2 NKIRAS1 ARID4B EIF2B5 VPS51 PNPLA6 SERP1 AKT1S1 DPH7 HOOK2 SMG7 PTPN23 EIF5A STMN1 TTL NSUN4 GPSM1 AMN1 RPS14 KAT5 GBA1 TIMM22 FHIT NUDT5 SF3B4
